Gene lists read by software from the paper's tables and supplementary files (Rummagene). Names were converted to human gene symbols, whatever the organism studied; row order is not kept.

Genes (52): ATF6 ETS1 FOXA3 FOXB1 FOXC2 FOXD3 FOXG1 FOXJ1 FOXJ2 FOXJ3 FOXK2 FOXL1 FOXL2 FOXN1 FOXN2 FOXN3 FOXO1 FOXO4 FOXO6 FOXP1 FOXP2 FOXP3 FOXP4 FOXQ1 FOXR1 FOXR2 FOXS1 JUN MAX MLH1 MLH3 MSH4 MSH5 MSH6 MYC NFKB1 PCNA PMS1 PMS2 PRKAA1 PRKAA2 PRKAB1 PRKAB2 PRKAG1 PRKAG2 PRKAG3 SLX4 SMAD4 SPRTN TDP1 TDP2 TEAD2
Column: mmc2.xlsx-Soluble-TOP1-Soluble; mmc2.xlsx-Soluble-TOP2A-Soluble; mmc2.xlsx-Soluble-TOP2B-Soluble; mmc2.xlsx-Soluble-TOP3A-Soluble; mmc2.xlsx-Soluble-TOP3B-Soluble

Genes (311): ABCF1 ACTA1 ACTG1 ACTL6A ADAR ALYREF ANKHD1 AP1AR ARID1A ARID1B ARID2 ATAD3B ATP1A1 ATP5F1A ATP5F1B BCL7C CANX CAPRIN1 CBX3 CCDC86 CCT4 CDC16 CFL1 CHD1 CHD4 CIZ1 CKAP5 CLASP1 COL1A1 COPA CPSF1 CSTA CTNND1 DAB2IP DACH1 DBN1 DCD DDB1 DDX1 DDX17 DDX21 DDX39B DDX3X DDX41 DDX47 DDX5 DEK DHX15 DHX9 DLC1 DMAP1 DNAJA1 DNAJA2 DNMT3A DPF2 DSC1 DSG1 DSG2 DSP EEF1G EEF2 EFTUD2 EHMT1 EIF2S3 EIF3B EIF3F EIF4A1 EIF4A3 EIF4G1 ELAVL1 EPRS1 ERH ETFA FAU FBL FBLL1 FEN1 FMR1 FUS FXR2 G3BP2 GAPDH GATAD2A GATAD2B GCC1 GML GNAT1 GRTP1 GTF2I GTF3C3 GUCY1B1 H1-2 H2AC14 H2AC20 H2AZ2 H2BC13 H2BC21 H4C1 HDAC1 HDAC2 HK1 HNRNPA0 HNRNPA1 HNRNPA2B1 HNRNPA3 HNRNPAB HNRNPC HNRNPD HNRNPF HNRNPH1 HNRNPK HNRNPL HNRNPM HNRNPR HNRNPU HSP90AA1 HSP90AB1 HSP90B1 HSPA1B HSPA5 HSPA6 HSPA8 HSPA9 HSPD1 IARS1 IGF2BP1 IGF2BP3 IK ILF2 ILF3 IMPDH2 INO80 INTS3 JUP KDM1A KHDRBS1 KPNA2 KPNB1 LGALS7 LGR6 LMNB1 LRPPRC LRRC30 MATR3 MCM10 MCM2 MCM4 MCM6 MDC1 MTA1 MTA2 MTF2 MTHFD1 MUC19 MYO1E NCBP1 NCOA5 NLRC5 NME1 NOL6 NOLC1 NONO NOP2 NOP56 NOP58 NPM1 NUP214 NUP88 NUP98 PARP1 PC PCBP2 PDS5B PHGDH PNO1 POLR1A POLR1B POLR1C POLR1G POLR2E POLR2H PPP1CA PPP1CB PPP1CC PRDX1 PRKDC PRPF19 PRSS3 PSMC1 PSMC2 PSMC4 PSMC5 PSMD1 PSMD11 PSMD2 PSMD6 RACK1 RAD21 RAN RANBP2 RARS1 RBBP4 RBBP7 RBM4 RBMX RCC1 RCL1 RIF1 RNF2 RPL10A RPL11 RPL13 RPL14 RPL22 RPL23 RPL31 RPL38 RPL4 RPL7 RPLP0 RPLP1 RPLP2 RPN1 RPS13 RPS14 RPS16 RPS18 RPS19 RPS2 RPS20 RPS25 RPS27A RPS3 RPS4X RPS5 RPS7 RPSA RTCB RUVBL1 RUVBL2 SAFB SATB2 SCAF4 SCML2 SF3A1 SF3A3 SF3B1 SF3B2 SF3B3 SF3B4 SHLD2 SHROOM3 SIN3A SLC25A11 SLC25A3 SLC25A5 SLC25A6 SLTM SMARCA4 SMARCA5 SMARCB1 SMARCC1 SMARCC2 SMARCD1 SMARCD2 SMARCE1 SMC1A SMC3 SMC4 SMIM23 SNRNP200 SNRPA1 SNRPB2 SNRPD1 SNRPD2 SNRPD3 SP1 SPEN SRCAP STAG2 SUDS3 SYMPK TAF15 TARDBP TMPO TOMM22 TOP2A TP53BP1 TRIM28 TSLIG3A TUBA1C TUBB TUBB4B TUFM USO1 USP10 USP48 UTP14A VPS72 WDR3 WDR5 WTAP XRCC5 XRN2 YBX1 YBX3 YEATS2 YEATS4 YWHAQ ZBTB33 ZC3H11A
Column: mmc4.xlsx-TOP1-Chromatin-Prey; mmc4.xlsx-TOP1-Chromatin-PreyGene; mmc5.xlsx-TOP1-Chromatin-prey; mmc5.xlsx-TOP1-Chromatin-preyGene; mmc7.xlsx-TOP1-Chromatin-Prey; and 3 more

Genes (1051): AAMP AASDHPPT AATF ABCD3 ABCF1 ABCF2 ABT1 ACACA ACAD11 ACOT9 ACTG1 ACTL6A ADAR ADD1 ADD3 AFF4 AFG2B AGAP3 AGK AGTPBP1 AIFM1 AKAP8 AKAP8L ALKBH5 ALYREF ANKHD1 ANKZF1 AP1B1 AP2A1 AP2A2 AP2B1 AP2M1 AP3B1 AP3D1 AP3S1 APOBEC3C APTX ARF5 ARHGAP19 ARHGEF2 ARMCX3 ASCC1 ASCC2 ASCC3 ASPH ASTE1 ATAD3A ATAD3B ATP5F1A ATP5F1B ATP5F1C ATP5PO B3GALT6 BAIAP2L1 BAZ1A BBX BCAS2 BCKDHA BLM BMS1 BOLA2 BOP1 BRI3BP BRIX1 BTBD1 BTBD2 BTF3 BUB3 BYSL C11orf98 C1D C1orf35 C8orf33 CAAP1 CAMSAP3 CAPRIN1 CBX3 CBX4 CC2D1A CCDC137 CCDC146 CCDC59 CCDC8 CCDC86 CCNK CCNT1 CCP110 CCT2 CCT3 CCT4 CD2BP2 CDC16 CDC27 CDC5L CDC7 CDC73 CDK1 CDK11A CDK12 CDK9 CDKN2A CDSN CEBPZ CENPU CEP170 CFL1 CGGBP1 CHD4 CHERP CHLSN CHTF18 CHTOP CIRBP CKAP2 CKAP4 CKAP5 CLASP1 CLASP2 CLIP2 CLOCK CLPB CMAS CMSS1 CMTR1 CNP COPA COPE CPSF6 CPSF7 CSDE1 CSNK1A1 CSNK1E CSTA CTCF CTNND1 CTR9 CUL1 CUL3 CWF19L1 CYFIP2 DAB2IP DAP3 DARS1 DAXX DBR1 DBT DCAF5 DCD DDB1 DDX1 DDX10 DDX17 DDX18 DDX20 DDX21 DDX23 DDX24 DDX27 DDX28 DDX31 DDX3X DDX41 DDX46 DDX47 DDX49 DDX5 DDX50 DDX51 DDX52 DDX54 DDX55 DDX56 DDX6 DEK DEPDC1 DGCR8 DHX15 DHX16 DHX29 DHX30 DHX33 DHX36 DHX37 DHX40 DHX57 DHX9 DICER1 DIMT1 DIS3 DKC1 DNAJA1 DNAJA2 DNAJA3 DNAJB6 DNAJC13 DNAJC16 DNAJC2 DNAJC21 DNAJC9 DNMT1 DPM1 DRG1 DSC1 DSG1 DSP DYNC2I1 EBNA1BP2 ECT2 EED EEF1A2 EEF1B2 EEF1G EEF2 EEFSEC EFTUD2 EIF2AK2 EIF2D EIF2S1 EIF2S2 EIF2S3 EIF3B EIF3D EIF3F EIF4A1 EIF4A3 EIF4B EIF4G1 EIF5A EIF5B EIF6 ELAVL1 ELOA ELOB ELOC EMD ENO1 EPRS1 ERAL1 ERCC3 ERCC6 ERH ESF1 ESRRB ETFA EWSR1 EXOSC1 EXOSC10 EXOSC2 EXOSC3 EXOSC4 EXOSC5 EXOSC6 EXOSC7 EXOSC8 EXOSC9 FAM120A FAM120B FAM91A1 FARS2 FARSA FAU FBL FBLL1 FEN1 FHOD1 FIP1L1 FKBP3 FMR1 FRG1 FTSJ3 FXR1 FXR2 G3BP1 G3BP2 GAR1 GATAD2A GATAD2B GCC1 GEMIN2 GEMIN4 GEMIN5 GIGYF2 GKAP1 GLYR1 GNL2 GNL3 GNL3L GPATCH2 GPATCH4 GPKOW GPRASP2 GPX4 GRSF1 GRWD1 GSK3B GTF2F1 GTF2I GTF3C1 GTF3C2 GTF3C3 GTF3C4 GTF3C5 GTPBP1 GTPBP2 GTPBP4 GTPBP6 GTSE1 H1-0 H1-10 H1-2 H1-3 H1-4 H2AC14 H2AC20 H2AZ2 H2BC13 H2BC21 H3C15 H4C1 HACD3 HADHA HADHB HBS1L HCFC1 HDAC1 HDAC2 HDLBP HELLS HERC5 HJURP HLTF HMMR HNRNPA0 HNRNPA1 HNRNPA2B1 HNRNPA3 HNRNPAB HNRNPC HNRNPD HNRNPF HNRNPH1 HNRNPH2 HNRNPK HNRNPL HNRNPLL HNRNPM HNRNPR HNRNPU HNRNPUL1 HNRNPUL2 HP1BP3 HS2ST1 HSP90AB1 HSP90B1 HSPA14 HSPA1B HSPA5 HSPA6 HSPA8 HSPA9 HSPD1 HUWE1 IARS1 IGF2BP1 IGF2BP2 IGF2BP3 IGHMBP2 IK ILF2 ILF3 IMP3 IMP4 INTS3 IQGAP1 IQGAP3 IQSEC3 IRS4 ISG20L2 JPH1 JUP KCTD12 KHDRBS1 KHSRP KIAA1328 KIF14 KIF18B KIF1A KIF1C KIF22 KIF23 KIF2A KIF2C KIF3C KIF4A KIFC1 KIN KLF12 KLF16 KLHDC4 KNOP1 KPNA1 KPNA2 KPNA6 KPNB1 KRI1 KRR1 KRT6B LARP1 LARP4 LARP7 LBR LEO1 LIG3 LLGL1 LLPH LOC102724594 LRPPRC LRRC30 LRRC41 LRRC47 LRRC59 LSG1 LSM3 LSM4 LTV1 LUC7L LUC7L2 LUC7L3 LUZP1 LYAR MAGED2 MAP4 MAP4K4 MAP7 MAP7D1 MAP7D2 MAP7D3 MARCKSL1 MARK2 MARK3 MARS1 MAST3 MATR3 MAZ MBNL1 MCCC1 MCCC2 MCM10 MCM2 MCM3 MCM4 MCM5 MCM6 MCM7 MED1 METAP2 METTL13 METTL17 MFAP1 MICU1 MID1 MIF MKI67 MLLT1 MOGS MORC2 MORF4L2 MOV10 MPG MPHOSPH10 MPHOSPH6 MPLKIP MRFAP1 MRM3 MRPL10 MRPL11 MRPL12 MRPL16 MRPL22 MRPL23 MRPL24 MRPL4 MRPL46 MRPL48 MRPL55 MRPL9 MRPS11 MRPS12 MRPS14 MRPS15 MRPS17 MRPS18B MRPS21 MRPS22 MRPS23 MRPS25 MRPS26 MRPS27 MRPS28 MRPS31 MRPS34 MRPS7 MRPS9 MRTO4 MSH2 MSH3 MSH6 MTA2 MTDH MTHFD1 MTHFD1L MTMR12 MTPAP MTREX MUC19 MYBBP1A MYEF2 MYO6 NACA NAP1L1 NAT10 NCAPD3 NCAPG2 NCAPH2 NCKAP1 NEMF NET1 NFATC2IP NFXL1 NGDN NHP2 NHSL3 NIFK NIP7 NKRF NME4 NMNAT1 NMT1 NOA1 NOB1 NOC2L NOC3L NOC4L NOL10 NOL6 NOL8 NOL9 NOLC1 NOM1 NONO NOP10 NOP14 NOP16 NOP2 NOP53 NOP56 NOP58 NOP9 NOSIP NPM1 NPM3 NRDE2 NSA2 NSD2 NSUN2 NSUN4 NSUN5 NTHL1 NTPCR NUCLEOLIN NUDT21 NUMA1 NUMB NUMBL NUSAP1 NXF1 OBSL1 OR4K3 OR7D2 OTUD4 P3H1 PA2G4 PABPC1 PABPC4 PAF1 PAK1IP1 PARP1 PARP2 PARS2 PC PCBP1 PCBP2 PCCA PCCB PDCD11 PDS5B PELO PES1 PGAM5 PHB1 PHB2 PHF10 PHF6 PHF8 PHGDH PINX1 PIP5K1A PKN2 PKN3 PLK1 PLRG1 PNN PNO1 PNPLA6 POLDIP3 POLR1A POLR1B POLR1C POLR1E POLR1G POLR2A POLR2E POLR2H POLR3A POLR3B POLR3D POLR3E POLRMT POP1 POP4 POP7 PPAN PPFIA1 PPIL1 PPIL2 PPP1CA PPP1CB PPP1CC PPP1R10 PPP2R2A PRC1 PRDX1 PRKCI PRKDC PRKRA PRMT1 PRMT5 PRPF19 PRPF3 PRPF31 PRPF4 PRPF40A PRPF6 PRPF8 PRPS1 PRR14L PRRC2A PRRC2C PRSS3 PSIP1 PSMD2 PTBP1 PTCD3 PTDSS1 PTK2 PUF60 PUM3 PURA PWP1 PWP2 PYCR2 QARS1 QKI RACGAP1 RACK1 RAE1 RAN RARS1 RBBP4 RBBP5 RBBP7 RBM10 RBM14 RBM15 RBM17 RBM19 RBM22 RBM25 RBM26 RBM27 RBM28 RBM34 RBM39 RBM4 RBM42 RBM5 RBMX RBX1 RCC2 RCL1 RECQL REEP4 REPIN1 REXO4 RFC1 RFC2 RFC3 RFC4 RFC5 RIOK1 RIOK2 RIOX2 RMP24 RMP64 RNF2 RNH1 RPAP3 RPF2 RPL10 RPL10A RPL11 RPL12 RPL13 RPL13A RPL14 RPL15 RPL17 RPL18 RPL18A RPL19 RPL21 RPL22 RPL22L1 RPL23 RPL23A RPL24 RPL26 RPL26L1 RPL27 RPL27A RPL28 RPL29 RPL3 RPL30 RPL31 RPL32 RPL34 RPL35 RPL35A RPL36 RPL36A RPL36AL RPL37A RPL38 RPL4 RPL5 RPL6 RPL7 RPL7A RPL7L1 RPL8 RPL9 RPLP0 RPLP1 RPLP2 RPN1 RPP14 RPP30 RPP38 RPP40 RPS10 RPS11 RPS12 RPS13 RPS14 RPS15 RPS15A RPS16 RPS17 RPS18 RPS19 RPS19BP1 RPS2 RPS20 RPS21 RPS23 RPS24 RPS25 RPS26 RPS27 RPS27A RPS27L RPS28 RPS29 RPS3 RPS3A RPS4X RPS5 RPS6 RPS7 RPS8 RPS9 RPSA RRBP1 RRP1 RRP12 RRP15 RRP1B RRP7A RRP8 RRS1 RSBN1 RSBN1L RSL1D1 RTCB RTRAF RUVBL1 RUVBL2 SARS2 SART1 SBF1 SCAF4 SDAD1 SEC61B SECISBP2 SELENOH SERBP1 SF1 SF3A1 SF3A3 SF3B1 SF3B2 SF3B3 SF3B4 SF3B5 SFPQ SGPL1 SHOC2 SHROOM3 SIN3A SKP1 SLBP SLC16A1 SLC25A1 SLC25A11 SLC25A3 SLC25A5 SLC25A6 SLIT2 SLTM SLX9 SMARCA4 SMARCA5 SMARCB1 SMARCC1 SMC1A SMC2 SMC3 SMC4 SMC6 SMCHD1 SMN1 SMNDC1 SMU1 SND1 SNRNP200 SNRNP40 SNRNP70 SNRPA SNRPA1 SNRPB2 SNRPC SNRPD1 SNRPD2 SNRPD3 SNRPE SNRPF SNRPN SNU13 SNW1 SP1 SPATS2 SPATS2L SPEN SPOUT1 SPTY2D1 SRBD1 SRFBP1 SRP14 SRP68 SRP72 SRP9 SRPK1 SRPK2 SRPRA SRPRB SRRM1 SRSF1 SRSF11 SRSF2 SRSF3 SRSF5 SRSF6 SRSF7 SRSF9 SSB SSRP1 STAU1 STAU2 STRAP STRBP SUGP2 SUPT16H SURF6 SYNCRIP SYNE1 SYT16 TAF1C TAF2 TAF6L TARBP2 TARDBP TARS2 TBC1D10B TBL2 TBL3 TCERG1 TCF25 TCOF1 TCP1 TECR TEFM TERF2 TERF2IP TFAM TFB1M THOC2 THOC3 THRAP3 THYN1 TJP1 TJP2 TMA16 TMEM33 TMEM63A TMPO TOE1 TOP1MT TOP3B TOX4 TP53 TP53BP1 TRIM25 TRIM26 TRIM28 TRIP12 TRIP4 TRIR TRMT112 TRMT1L TRMT2A TRUB1 TSLIG3A TSLIG3B TSPYL1 TSR1 TSR3 TTBK1 TUBA1C TUBB TUBB2A TUBB4B TUFM TUT7 TXLNA TXN U2AF2 U2SURP UBTF UIMC1 UPF1 UPF2 UPF3B URB1 URB2 USP10 USP16 USP39 USP7 UTP14A UTP15 UTP18 UTP3 VPS72 WDR11 WDR12 WDR18 WDR3 WDR36 WDR43 WDR5 WDR55 WDR6 WDR76 WDR77 WDR82 WTAP XRCC1 XRCC5 XRCC6 XRN1 XRN2 YBX1 YBX3 YME1L1 YTHDC2 YTHDF1 YTHDF2 YWHAE YWHAQ YWHAZ ZBTB11 ZC3H11A ZC3H15 ZC3H18 ZC3H4 ZC3H8 ZC3HAV1 ZFC3H1 ZFP91 ZFR ZGPAT ZNF207 ZNF22 ZNF24 ZNF281 ZNF326 ZNF346 ZNF48 ZNF512 ZNF574 ZNF593 ZNF598 ZNF622 ZNF629 ZNF638 ZNF768 ZNF771 ZNF787 ZNF91 ZNHIT6
Column: mmc4.xlsx-TOP1-Soluble-Prey; mmc4.xlsx-TOP1-Soluble-PreyGene; mmc5.xlsx-TOP1-Soluble-prey; mmc5.xlsx-TOP1-Soluble-preyGene; mmc7.xlsx-TOP1-Soluble-Prey; and 3 more

Genes (206): ACSBG1 ACTG1 ACTL6A ADH5 ADNP ANKHD1 ANXA2 ARID1A ATAD3B ATP5F1A ATP5F1B BLMH CALML5 CAMSAP3 CANX CBX3 CDC16 CDC37 CFL1 CHD4 CHTOP CKAP5 CLPX COL1A1 COL1A2 CSTA DBT DCD DDX17 DDX39B DDX3X DDX5 DEK DHX15 DHX9 DNAJA1 DPF2 DSC1 DSG1 DSP EEF1A2 EEF1D EEF1G EEF2 EFTUD2 EIF4A3 ELAVL1 ERH ETFA FABP5 FBL FBLL1 GAPDH GATAD2A GATAD2B GCC1 H1-0 H1-2 H1-4 H2AC14 H2AC20 H2AC7 H2AZ2 H2BC13 H2BC21 H3-5 H4C1 HDAC1 HNRNPA1 HNRNPA2B1 HNRNPA3 HNRNPAB HNRNPC HNRNPD HNRNPF HNRNPH1 HNRNPK HNRNPL HNRNPM HNRNPU HSP90AA1 HSP90AB1 HSP90B1 HSPA1B HSPA5 HSPA6 HSPA8 HSPA9 IK ILF2 ILF3 INO80 INTS3 JUP KDM1A KHDRBS1 KPNA2 KPNB1 KPRP KRIT1 LGALS7 LMNB1 MAGEE1 MAP1B MATR3 MBD3 MDC1 MKI67 MORC1 MTA1 MTA2 NCCRP1 NONO NOP2 NPM1 PARP1 PC PCBP2 PDS5B PELP1 POLR2E POLR2H PPP1R12C PRKDC PRPF19 PRPF8 PRSS3 RAD21 RALY RAN RBBP4 RBMX RCC1 RIF1 RPL11 RPLP0 RPLP2 RPS14 RPS16 RPS19 RPS2 RPS20 RPS27A RPS29 RPS3 RPSA RRBP1 RUVBL1 RUVBL2 RYR3 SERBP1 SERPINB12 SF3B1 SF3B2 SF3B3 SFPQ SHROOM3 SLC25A11 SLC25A3 SLC25A5 SMARCA1 SMARCA4 SMARCC1 SMARCC2 SMARCD1 SMARCD2 SMARCE1 SMC1A SMC3 SMCHD1 SNRNP200 SNRPA SNRPA1 SNRPB2 SNRPD2 SNRPD3 SNRPE SNU13 SRRM1 SRRT SUPT16H SYNCRIP TARDBP TGM1 THOC2 TMPO TOMM22 TOP1 TOP2B TP53BP1 TRIM38 TTN TUBA1C TUBB TUBB4B TUFM VIM WDR18 WDR3 WDR37 WDR5 XRCC5 XRCC6 YBX1 YBX3 YWHAQ
Column: mmc4.xlsx-TOP2A-Chromatin-Prey; mmc4.xlsx-TOP2A-Chromatin-PreyGene; mmc5.xlsx-TOP2A-Chromatin-prey; mmc5.xlsx-TOP2A-Chromatin-preyGene; mmc7.xlsx-TOP2A-Chromatin-Prey; and 3 more

Genes (723): AATF ABCF1 ABCF2 ACACA ACADM ACTC1 ACTG1 ADAR AIFM1 ANKZF1 ANXA2 AP2A1 AP2A2 AP2B1 AP2M1 AP3D1 APOBEC3C ARF4 ARF5 ARHGEF2 ARMCX3 ASCC3 ATAD3A ATAD3B ATP1A1 ATP2A2 ATP5F1A ATP5F1B ATP5F1C ATP5PO ATXN2L BAG2 BBX BCAS2 BCLAF1 BLMH BMS1 BOP1 BRIX1 BUB3 BUD13 BUD23 BYSL C1orf35 C8orf33 CAD CALML5 CAMSAP3 CAPRIN1 CASP14 CC2D1A CCDC137 CCDC59 CCDC86 CCNK CCT2 CCT3 CCT4 CCT5 CCT8 CDC5L CDC73 CDKN2A CEBPZ CEP170 CFL1 CHD3 CHD4 CHLSN CHTF18 CHTOP CKAP2 CKAP4 CKAP5 CLPB CLTC CMAS CNP COL1A1 COL1A2 COPA CPSF7 CPT1A CSDE1 CSNK1A1 CSNK1E CSNK2A1 CSTA CWF19L1 CYFIP2 DARS1 DCD DDX1 DDX10 DDX17 DDX18 DDX21 DDX24 DDX27 DDX31 DDX39B DDX3X DDX41 DDX47 DDX49 DDX5 DDX50 DDX52 DDX54 DDX55 DDX56 DDX6 DENR DHX15 DHX16 DHX29 DHX30 DHX36 DHX37 DHX57 DHX9 DIS3 DKC1 DLST DNAJA1 DNAJA2 DNAJC16 DNAJC21 DNAJC7 DNMT1 DPM1 DSC1 DSG1 DSP EBNA1BP2 ECT2 EEF1A2 EEF1D EEF1G EEF2 EFTUD2 EIF2AK2 EIF2S2 EIF2S3 EIF3D EIF4A1 EIF4A3 EIF4B EIF4E EIF4G1 EIF5A EIF5B ELAVL1 ELOA ELOC EMD EPRS1 ERH ERLIN2 ESF1 EWSR1 EXOSC1 EXOSC10 EXOSC2 EXOSC3 EXOSC4 EXOSC6 EXOSC7 EXOSC8 EXOSC9 FABP5 FAF2 FAM120A FARSA FAU FBL FBLL1 FEN1 FMR1 FTSJ3 FUS FXR1 FXR2 G3BP1 G3BP2 GAPDH GARS1 GATAD2A GATAD2B GEMIN4 GKAP1 GLYR1 GNAS GNL2 GNL3 GOLGA2 GPATCH4 GRWD1 GTF2I GTF3C1 GTF3C2 GTF3C3 GTF3C4 GTF3C5 GTPBP1 GTPBP4 GTPBP6 H1-0 H1-10 H1-2 H1-3 H1-4 H1-5 H2AC14 H2AC20 H2AC7 H2AZ2 H2BC13 H2BC21 H3-5 H4C1 HACD3 HADHA HADHB HAL HDAC1 HDLBP HELZ HERC5 HMGN2 HNRNPA0 HNRNPA1 HNRNPA2B1 HNRNPA3 HNRNPAB HNRNPC HNRNPD HNRNPF HNRNPH1 HNRNPK HNRNPL HNRNPLL HNRNPM HNRNPR HNRNPU HNRNPUL1 HP1BP3 HSP90AA1 HSP90AB1 HSP90B1 HSPA1B HSPA4 HSPA5 HSPA6 HSPA8 HSPA9 HSPD1 HSPH1 HUWE1 IDH2 IGF2BP1 IGF2BP3 IGHMBP2 IK ILF2 ILF3 IMMT IMPDH2 INTS3 IRS4 JUP KCTD12 KHDRBS1 KIF1C KIF2A KIF2C KIF5B KNOP1 KPNA2 KPNB1 KRI1 KTN1 LARP1 LARP4 LARP7 LENG8 LGALS7 LOXHD1 LRPPRC LRRC47 LRRC59 LSG1 LSM14A LTV1 LUC7L LUC7L2 LUC7L3 LYAR MAGED1 MAGED2 MAGEE1 MAP4 MAP4K4 MAP7 MAP7D1 MAPK1 MARK2 MARK3 MATR3 MAZ MCCC1 MCCC2 MCM2 MCM3 MCM3AP MCM4 MCM5 MCM7 METAP2 MKI67 MOV10 MPHOSPH10 MRM3 MRPL22 MRPS11 MRPS12 MRPS14 MRPS17 MRPS21 MRPS22 MRPS25 MRPS27 MRPS34 MRPS35 MRPS5 MRPS7 MRTO4 MTA2 MTDH MTHFD1 MTREX MYBBP1A MYEF2 NACA NAP1L1 NAT10 NCAPG2 NCAPH2 NCCRP1 NCKAP1 NDUFS3 NEMF NGDN NIFK NIP7 NKRF NMNAT1 NMT1 NOB1 NOC2L NOL10 NOL6 NOL9 NOM1 NONO NOP16 NOP2 NOP53 NOP56 NOP58 NPM1 NPM3 NSA2 NSMCE3 NSUN2 NSUN4 NTPCR NUCLEOLIN NUDT21 NUMA1 NUP188 NUP214 NUSAP1 OASL OBSL1 PABPC1 PAICS PARP1 PC PCBP2 PCCA PCCB PCMT1 PDCD11 PDHA1 PELO PES1 PFKL PGAM5 PHB2 PHF6 PHF8 PKM PKP1 PLRG1 PNO1 POLR1A POLR1C POLR1G POLR2B POLR2E POLR2H POLRMT POP1 PPM1G PPP1CC PRDX1 PRKCI PRKDC PRKRA PRMT5 PRPF19 PRPF40A PRPF8 PRPS1L1 PRR14L PRRC2A PRRC2C PRSS3 PSMA3 PSMB6 PSMC1 PSMC2 PSMC4 PSMC5 PSMC6 PSMD2 PTBP1 PTCD3 PUM3 PURA PURB PWP1 PWP2 RAB14 RACK1 RAE1 RAN RANGAP1 RBBP4 RBM14 RBM15 RBM19 RBM25 RBM26 RBM28 RBM34 RBM39 RBM4 RBMX RCC2 RCL1 REXO4 RFC1 RFC2 RFC3 RFC4 RFC5 RICTOR RIOX2 RNH1 RPF2 RPL10 RPL10A RPL11 RPL12 RPL13 RPL13A RPL14 RPL15 RPL17 RPL18 RPL18A RPL19 RPL21 RPL22 RPL22L1 RPL23 RPL23A RPL24 RPL26 RPL26L1 RPL27 RPL27A RPL28 RPL29 RPL3 RPL30 RPL31 RPL32 RPL34 RPL35 RPL35A RPL36 RPL36AL RPL37A RPL38 RPL4 RPL5 RPL6 RPL7 RPL7A RPL8 RPL9 RPLP0 RPLP1 RPLP2 RPP30 RPP40 RPS10 RPS11 RPS13 RPS14 RPS15 RPS15A RPS16 RPS17 RPS18 RPS19 RPS2 RPS20 RPS23 RPS24 RPS25 RPS26 RPS27 RPS27A RPS27L RPS29 RPS3 RPS3A RPS4X RPS5 RPS6 RPS7 RPS8 RPS9 RPSA RRBP1 RRP1 RRP12 RRP15 RRP1B RRP8 RRS1 RSBN1 RSBN1L RSL1D1 RTCB RTRAF RUVBL1 RUVBL2 S100A9 SAMHD1 SARS2 SART1 SCAF11 SEC61B SERBP1 SERPINB12 SERPINH1 SF1 SF3B1 SF3B2 SF3B3 SF3B4 SFPQ SGPL1 SHROOM3 SLC25A1 SLC25A11 SLC25A13 SLC25A3 SLC25A5 SLC25A6 SLIRP SMARCA4 SMC1A SMC2 SMC3 SMC4 SMCHD1 SMNDC1 SNRNP200 SNRNP70 SNRPA SNRPA1 SNRPB2 SNRPD1 SNRPD2 SNRPD3 SNRPF SNRPN SNU13 SNW1 SPATS2 SPATS2L SPOUT1 SPTBN1 SPTLC1 SRBD1 SRP14 SRP72 SRP9 SRPK1 SRPK2 SRPRA SRPRB SRRM1 SRRM2 SRRT SRSF1 SRSF2 SRSF3 SRSF5 SRSF6 SRSF7 SRSF9 STAU1 STAU2 STIP1 STK31 STOML2 STRAP SUGP2 SUMO4 SYNCRIP TARDBP TBL2 TBL3 TCF25 TCOF1 TCP1 TGM1 TGM3 THOC2 THRAP3 TIMM50 TJP1 TJP2 TKT TMEM165 TMEM33 TMPO TOE1 TOP1 TOP2B TPI1 TPP1 TRA2B TRIM25 TRIM26 TRIM28 TRIM38 TRIP12 TRMT1L TRMT2A TSC2 TSLIG3A TSLIG3B TSR1 TUBA1C TUBB TUBB2B TUBB4B TUBB6 TUFM TXN U2AF1 U2AF2 U2SURP UBTF UPF1 UPF3B USP10 USP9X UTP18 UTP23 VAPA VIM WDR11 WDR18 WDR3 WDR36 WDR5 WDR6 WDR76 WDR82 XRCC5 XRCC6 XRN2 YBX1 YBX3 YTHDC1 YTHDC2 YTHDF2 YWHAQ YWHAZ ZC3H11B ZC3H15 ZC3H18 ZC3HAV1 ZFP91 ZFR ZGPAT ZNF207 ZNF24 ZNF346 ZNF451 ZNF512 ZNF598 ZNF629 ZNF768
Column: mmc4.xlsx-TOP2A-Soluble-Prey; mmc4.xlsx-TOP2A-Soluble-PreyGene; mmc5.xlsx-TOP2A-Soluble-prey; mmc5.xlsx-TOP2A-Soluble-preyGene; mmc7.xlsx-TOP2A-Soluble-Prey; and 3 more

Genes (180): ACACA ACTA1 ACTBL2 ACTG1 ACTL6A ADAR ANKHD1 ANKRD1 ANXA2 ATAD3B ATP5F1A CALML5 CBX3 CDC37 CDSN CENPV CFL1 CHD4 CHTOP CKAP5 CLPX COL1A1 COL1A2 COPS4 CPS1 CSTA DCD DDX1 DDX17 DDX21 DDX39B DDX3X DDX5 DHX15 DHX9 DMD DNAH6 DNAJA1 DSC1 DSG1 DSP EEF1A1 EEF1G EIF4A1 EIF5B ELAVL1 ERH ETFA FABP5 FBL FCRL3 FMR1 FUS FXR1 GATAD2B GTF2I H1-2 H1-4 H2AC14 H2AC20 H2AZ1 H2BC13 H4C1 HDAC1 HNRNPA0 HNRNPA1 HNRNPA2B1 HNRNPA3 HNRNPAB HNRNPC HNRNPD HNRNPF HNRNPH1 HNRNPK HNRNPL HNRNPM HNRNPU HSP90AA1 HSP90AB1 HSPA1B HSPA5 HSPA6 HSPA8 HSPA9 IGF2BP1 ILF2 ILF3 INTS3 JUP KDM1A KHDRBS1 KPNA2 KPNB1 LRPPRC LUZP1 MARF1 MCM10 MTA1 MTA2 MTR NCCRP1 NLRC5 NONO NOP58 NPM1 NPM3 PARP1 PC PDS5A POLR2H PRDX1 PRSS3 RAD21 RBBP4 RBBP7 RBMX RCC1 RPLP0 RPLP2 RPS13 RPS16 RPS19 RPS2 RPS20 RPS27A RPS29 RRBP1 RTCB RTRAF RUVBL1 RUVBL2 RYR2 S100A8 S100A9 SENP2 SF3B1 SF3B3 SHANK3 SHROOM3 SLC25A11 SLC25A5 SMARCA4 SMARCA5 SMARCC1 SMARCD1 SMC1A SMC3 SMCHD1 SNRNP200 SNRPB2 SNRPD3 SNRPE SNU13 SPTBN1 SUPT16H SYT9 TCOF1 TGM7 THOC2 TMEM132A TMPRSS9 TOMM22 TOP1 TOP2A TRIM28 TRIM38 TSLIG3A TTN TUBA1B TUBB TUFM U2AF2 UBE3A WDR62 XRCC5 YBX1 YBX3 YWHAQ ZNF318 ZNF451
Column: mmc4.xlsx-TOP2B-Chromatin-Prey; mmc4.xlsx-TOP2B-Chromatin-PreyGene; mmc5.xlsx-TOP2B-Chromatin-prey; mmc5.xlsx-TOP2B-Chromatin-preyGene; mmc7.xlsx-TOP2B-Chromatin-Prey; and 3 more

Genes (1182): AAAS AAMP AASDHPPT AATF ABCD3 ABCF1 ABCF2 ABI1 ABT1 ACACA ACADM ACAT1 ACOT9 ACTA1 ACTBL2 ACTG1 ACTL6A ADAR ADD1 ADRM1 AFG3L2 AGAP1 AGPS AHCYL1 AHSA1 AIFM1 AIMP1 AIMP2 AIP AK6 AKAP8 AKAP8L ALDH18A1 ALKBH5 ALYREF AMOT ANAPC1 ANKHD1 ANKRD1 ANKZF1 ANXA2 AP2A1 AP2A2 AP2B1 AP2M1 AP3D1 AP3S1 ARF4 ARHGEF2 ARIH1 ARL6IP4 ARRB2 ASB3 ASCC2 ASCC3 ATAD3A ATAD3B ATP1A1 ATP2A2 ATP5F1A ATP5F1B ATP5F1C ATP5F1D ATP5MK ATP5PO ATXN2L AURKA AURKB AZGP1 BABAM1 BAG2 BAG4 BAG5 BAZ1A BCAS2 BCKDHA BCKDK BLM BMS1 BOLA2 BOP1 BRIX1 BUB3 BYSL C1QBP C1orf35 C8orf33 CAAP1 CACYBP CAD CALM3 CALML5 CAMK2G CAND1 CAPN1 CAPRIN1 CAPZA1 CASP14 CBS CBX3 CBX6 CC2D1A CCAR2 CCDC137 CCDC146 CCDC47 CCDC59 CCDC8 CCDC86 CCNK CCNT1 CCT2 CCT3 CCT4 CCT8 CD2BP2 CDC37 CDC5L CDC7 CDC73 CDK4 CDK5RAP1 CDK9 CDKN2A CDSN CEBPZ CENPF CENPU CENPV CEP170 CEP55 CEP97 CFAP20 CFL1 CHD4 CHERP CHLSN CHTF18 CKAP2 CKAP4 CKAP5 CLASP1 CLASP2 CLPB CLPX CLTC CLUH CMAS CNIH4 CNP COL1A1 COL1A2 COPA COPB1 COPB2 COPE COPS4 COXFA4 CPS1 CPSF1 CPSF6 CPSF7 CPT1A CSDE1 CSNK1A1 CSNK1E CSNK2A3 CSRP2 CSTA CSTB CTCFL CTPS1 CTR9 CUL5 CWF19L1 CYFIP1 CYFIP2 DAP3 DARS1 DBN1 DBT DCAF13 DCD DCTPP1 DDB1 DDX1 DDX10 DDX17 DDX18 DDX20 DDX21 DDX23 DDX24 DDX27 DDX28 DDX31 DDX39B DDX3X DDX41 DDX46 DDX47 DDX49 DDX5 DDX50 DDX51 DDX52 DDX54 DDX55 DDX56 DDX6 DENR DGKE DHX15 DHX16 DHX29 DHX30 DHX33 DHX36 DHX37 DHX57 DHX9 DICER1 DIMT1 DIS3 DKC1 DLD DLST DMD DNAH6 DNAJA1 DNAJA2 DNAJA3 DNAJB12 DNAJB6 DNAJC13 DNAJC2 DNAJC7 DNAJC9 DNMT1 DNTTIP2 DOCK7 DPM1 DRG1 DSC1 DSG1 DSP DSTN EBNA1BP2 ECT2 EEF1A1 EEF1B2 EEF1D EEF1E1 EEF1G EEF2 EEFSEC EFTUD2 EGLN1 EHMT1 EIF2AK2 EIF2D EIF2S1 EIF2S2 EIF2S3 EIF3A EIF3B EIF3D EIF3E EIF3F EIF3G EIF3I EIF4A1 EIF4A3 EIF4B EIF4E EIF4G1 EIF5A EIF5B EIF6 ELAVL1 ELOA ELOB ELOC ELP1 EMD ENO1 EPRS1 ERAL1 ERH ERLIN2 ESF1 ESPL1 ESS2 ETFA EWSR1 EXOC3L4 EXOSC1 EXOSC10 EXOSC2 EXOSC3 EXOSC4 EXOSC6 EXOSC7 EXOSC8 EXOSC9 FABP5 FAF2 FAM120A FAM120B FAM193B FAR1 FARSA FASN FAU FBL FBLL1 FCRL3 FEN1 FIP1L1 FKBP5 FKBP8 FLII FLNC FMR1 FRG1 FTH1 FTSJ3 FUBP3 FUS FXR1 FXR2 G3BP2 GAPDH GAR1 GARS1 GATAD2B GEMIN4 GEMIN5 GEMIN7 GFPT1 GIGYF2 GKAP1 GLYR1 GMPS GNAS GNL2 GNL3 GNL3L GOLGA2 GPATCH4 GPRASP2 GPX1 GRSF1 GRWD1 GSK3B GTF2F1 GTF2I GTF3C1 GTF3C2 GTF3C3 GTF3C4 GTF3C5 GTPBP1 GTPBP4 GTSE1 H1-0 H1-10 H1-2 H1-3 H1-4 H2AC14 H2AC20 H2AZ1 H2BC13 H2BC21 H3-5 H4C1 HACD3 HADHA HADHB HAT1 HAUS7 HBS1L HCFC1 HDAC1 HDAC6 HDDC2 HDHD5 HDLBP HECTD1 HELLS HERC5 HEXIM1 HIGD1A HLTF HNRNPA0 HNRNPA1 HNRNPA2B1 HNRNPA3 HNRNPAB HNRNPC HNRNPD HNRNPF HNRNPH1 HNRNPK HNRNPL HNRNPLL HNRNPM HNRNPR HNRNPU HNRNPUL1 HOXA5 HP1BP3 HSD17B10 HSP90AA1 HSP90AB1 HSPA14 HSPA1B HSPA2 HSPA4L HSPA5 HSPA6 HSPA8 HSPA9 HSPB1 HSPD1 HSPH1 HUWE1 IARS1 IBA57 IDH2 IFT74 IGF2BP1 IGF2BP3 IGHMBP2 IK IKBIP ILF2 ILF3 IMP4 IMPDH2 INO80C INTS3 IPO4 IPO5 IPO7 IQGAP1 IRS4 ISYNA1 JCHAIN JUP KARS1 KCTD12 KDM1A KHDRBS1 KHSRP KIF18A KIF1A KIF23 KIF2A KIF2C KIF3A KIF5C KIFC1 KNOP1 KPNA1 KPNA2 KPNB1 KRI1 KRR1 KRT18 KRT6B LACRT LARP1 LARP4 LARP7 LARS1 LAS1L LBR LCN1 LDHA LDHAL6B LDHB LEO1 LIG3 LIN7C LLGL1 LLPH LOC102724594 LRP2 LRPPRC LRRC41 LRRC47 LRRC59 LSG1 LTF LTV1 LUC7L LUC7L2 LUC7L3 LUZP1 LYAR LYZ MACF1 MAGEB2 MAGED1 MAGED2 MAGED4 MAIP1 MAK MAP1S MAP2K3 MAP4 MAP4K4 MAP7 MAP7D1 MAP7D2 MAP7D3 MAPK1 MAPK3 MARCKSL1 MARF1 MARK2 MARK3 MARS1 MAT2A MATR3 MAZ MCM10 MCM3 MCM4 MCM5 MCM6 MCM7 MCMBP METAP2 METTL13 MFAP1 MID1 MKI67 MLF2 MMS19 MOV10 MPG MPHOSPH10 MPHOSPH6 MRM3 MRPL11 MRPL12 MRPL22 MRPL23 MRPL24 MRPL37 MRPL49 MRPL53 MRPS12 MRPS14 MRPS2 MRPS21 MRPS22 MRPS23 MRPS24 MRPS25 MRPS26 MRPS27 MRPS31 MRPS34 MRPS35 MRPS7 MRTO4 MSH2 MSH6 MTA2 MTDH MTHFD1L MTHFD2 MTPAP MTPN MTR MTREX MYBBP1A MYH10 MYH9 MYL6 MYO9B NACA NAP1L1 NAP1L4 NAT10 NCAPD3 NCAPG NCAPG2 NCAPH2 NCCRP1 NCKAP1 NDUFS3 NEMF NFX1 NFXL1 NGDN NHP2 NIFK NIP7 NKRF NLRC5 NMD3 NME1 NMT1 NOB1 NOC2L NOC3L NOC4L NOL10 NOL11 NOL6 NOL9 NOLC1 NOM1 NONO NOP16 NOP2 NOP53 NOP56 NOP58 NOP9 NOSIP NPEPPS NPM1 NPM3 NSA2 NSMCE4A NSUN2 NSUN5 NTPCR NUCLEOLIN NUDC NUDT21 NUFIP1 NUMB NUP107 NUP133 NUP155 NUP188 NUSAP1 NWD1 NXF1 OBSCN OBSL1 OGT OLA1 OPTC OSGEP OTUB1 OTUD4 PABPC1 PAF1 PAICS PAK1IP1 PARP1 PBRM1 PC PCBP1 PCBP2 PCMT1 PCNA PDCD11 PDHB PELO PES1 PFAS PFDN2 PGAM5 PGRMC1 PGRMC2 PHB2 PHF10 PHF6 PHF8 PHGDH PI4KA PIAS2 PIK3R4 PINX1 PIP5K1A PJA2 PKM PKN2 PKN3 PKP2 PLRG1 PNMA8A PNO1 PNPLA6 POLD1 POLDIP3 POLE POLE4 POLR1A POLR1B POLR1C POLR1E POLR1G POLR2A POLR2B POLR2C POLR2E POLR2H POLRMT POP1 POP4 POP7 PPAN PPFIA1 PPM1G PPP1CB PPP1CC PPP1R10 PPP2CA PPP2R1A PPP2R2A PPP6C PPP6R3 PRDX1 PRDX2 PRDX3 PRDX4 PRKAR2A PRKCI PRKDC PRKRA PRMT1 PRMT5 PRPF19 PRPF3 PRPF31 PRPF4 PRPF40A PRPF6 PRPF8 PRPS1 PRRC2A PRRC2B PRRC2C PRSS3 PSMA1 PSMA2 PSMA3 PSMA5 PSMA6 PSMA7 PSMB5 PSMB6 PSMC1 PSMC2 PSMC3 PSMC4 PSMC5 PSMC6 PSMD1 PSMD11 PSMD2 PSMD3 PSMD4 PSMD6 PSMD7 PTBP1 PTCD3 PTDSS1 PTGES3 PTOV1 PTRH2 PUF60 PUM3 PURA PURB PWP1 PWP2 PYCR3 QARS1 RAB21 RAB5C RABGGTB RACGAP1 RACK1 RAE1 RAN RANGAP1 RARS1 RBBP4 RBBP7 RBM14 RBM15 RBM17 RBM19 RBM25 RBM26 RBM28 RBM34 RBM39 RBM4 RBM6 RBMS1 RBMX RCC2 RCL1 RCN2 REPIN1 REXO4 RFC1 RFC2 RFC3 RFC4 RFC5 RIOK1 RIOK2 RIOX2 RNF138 RNF2 RNF5 RNH1 RPAP3 RPF2 RPIA RPL10 RPL10A RPL11 RPL12 RPL13 RPL13A RPL14 RPL15 RPL17 RPL18 RPL18A RPL19 RPL21 RPL22 RPL22L1 RPL23 RPL23A RPL24 RPL26 RPL26L1 RPL27 RPL27A RPL28 RPL29 RPL3 RPL30 RPL31 RPL32 RPL34 RPL35 RPL35A RPL36 RPL36A RPL36AL RPL37A RPL38 RPL4 RPL5 RPL6 RPL7 RPL7A RPL7L1 RPL8 RPL9 RPLP0 RPLP1 RPLP2 RPN1 RPP30 RPP38 RPP40 RPS10 RPS11 RPS13 RPS14 RPS15 RPS15A RPS16 RPS17 RPS18 RPS19 RPS19BP1 RPS2 RPS20 RPS23 RPS24 RPS25 RPS26 RPS27 RPS27A RPS27L RPS29 RPS3 RPS3A RPS4X RPS5 RPS6 RPS7 RPS8 RPS9 RPSA RRBP1 RRP1 RRP12 RRP15 RRP1B RRP7A RRP8 RRP9 RSBN1 RSL1D1 RTCB RTKN RTRAF RUVBL1 RUVBL2 S100A8 S100A9 SAMHD1 SARS2 SART1 SBF1 SCAF4 SDHA SEC61B SECISBP2 SERBP1 SERPINB12 SERPINH1 SETDB1 SF1 SF3A1 SF3B1 SF3B2 SF3B3 SF3B4 SGPL1 SHOC2 SHROOM3 SIMC1 SIN3A SKIC8 SKP1 SLBP SLC16A1 SLC25A1 SLC25A10 SLC25A11 SLC25A13 SLC25A3 SLC25A4 SLC25A5 SLC25A6 SLIRP SLIT2 SLK SLTM SMARCA4 SMARCA5 SMARCD1 SMC1A SMC2 SMC3 SMC4 SMC6 SMCHD1 SMNDC1 SMU1 SND1 SNRNP200 SNRNP40 SNRNP70 SNRPA SNRPA1 SNRPB2 SNRPD1 SNRPD2 SNRPD3 SNRPE SNRPF SNRPN SNU13 SNW1 SNX1 SPATS2 SPATS2L SPEN SPOUT1 SPTAN1 SPTBN1 SQSTM1 SRBD1 SRP14 SRP68 SRP72 SRP9 SRPK1 SRPK2 SRPRA SRPRB SRRM1 SRSF1 SRSF2 SRSF3 SRSF4 SRSF5 SRSF6 SRSF7 SRSF9 SSB SSRP1 STAM2 STAU1 STAU2 STEEP1 STIP1 STOML2 STRAP STRBP STUB1 SUGP2 SUMO2 SUPT16H SUPT7L SYNCRIP TAF10 TAF6 TAF6L TAF8 TANGO6 TARBP2 TARDBP TARS2 TBC1D10B TBCB TBL2 TBL3 TCF25 TCOF1 TCP1 TDP2 TECR TERF2 TERF2IP TFAM TFB1M TFIP11 THOC2 THUMPD3 TIMM23B TIMM50 TJP1 TJP2 TMA16 TMEM165 TMEM33 TMPO TOE1 TOMM22 TOP1 TOP2A TP53 TPM3 TPX2 TRAFD1 TRIM25 TRIM28 TRIM32 TRIM38 TRIP12 TRIP13 TRIR TRMT112 TRMT1L TRMT2A TRMT6 TRO TSLIG3A TSLIG3B TSR1 TSR3 TSSK3 TTN TUBA1B TUBA1C TUBAL3 TUBB TUBB2A TUBB2B TUBB3 TUBB4A TUBB4B TUBB6 TUFM TUT7 TXLNA TXN U2AF2 U2SURP UBA1 UBAP2L UBTF UBXN1 UPF1 UPF2 UPF3B URB1 URB2 USP10 USP11 USP16 USP32 USP7 USP9X UTP14A UTP15 UTP18 UTP20 UTP3 VAPA VARS1 VBP1 VDAC2 VIM VPS16 VRK2 WDR11 WDR12 WDR18 WDR3 WDR36 WDR46 WDR5 WDR55 WDR6 WDR62 WDR77 WDR82 XPO1 XPOT XRCC5 XRCC6 XRN1 XRN2 YBX1 YBX3 YTHDC1 YTHDC2 YTHDF1 YTHDF2 YWHAE YWHAG YWHAQ YWHAZ ZBTB11 ZC3H11A ZC3H15 ZC3H18 ZC3HAV1 ZCCHC8 ZFC3H1 ZFP91 ZFR ZGPAT ZNF207 ZNF24 ZNF281 ZNF326 ZNF451 ZNF512 ZNF574 ZNF598 ZNF622 ZNF629 ZNF638 ZNF768 ZNHIT6 ZRANB2 ZW10
Column: mmc4.xlsx-TOP2B-Soluble-Prey; mmc4.xlsx-TOP2B-Soluble-PreyGene; mmc5.xlsx-TOP2B-Soluble-prey; mmc5.xlsx-TOP2B-Soluble-preyGene; mmc7.xlsx-TOP2B-Soluble-Prey; and 3 more

Genes (626): AAAS ABCD3 ABCF1 ACACA ACSL3 ACTA1 ACTB ACTBL2 ACTL6A ADAR AFG2A AGK AIFM1 AIMP1 AKAP8 AKAP8L ALYREF ANK2 ARF4 ARID1A ARID2 ARID3A ARID3B ASPH ATAD3A ATAD3B ATP1A1 ATP2A2 ATP5F1A ATP5F1B ATP5F1C ATP5PB ATP6V1A AURKB AZGP1 BAG2 BAG5 BANP BLMH BSG BYSL CAD CALHM4 CALU CAND1 CANX CAPRIN1 CBX3 CCAR2 CCDC146 CCT2 CCT3 CCT4 CCT5 CCT6A CCT7 CCT8 CDC5L CDK1 CDKN2A CENPV CFL1 CHAF1B CHAMP1 CHD1 CHD1L CHD4 CHTOP CIZ1 CKAP2 CKAP4 CKAP5 CLTC CMSS1 CNP COL1A2 COPB1 COPG2 COX6A1 CPSF1 CPSF2 CPT1A CPVL CSE1L CSTA CSTF3 CTBP1 CTPS1 CUL4B DARS1 DBN1 DBT DCD DDB1 DDX1 DDX17 DDX18 DDX21 DDX24 DDX39A DDX3X DDX41 DDX47 DDX5 DDX50 DEK DHX15 DHX9 DLD DNAJA1 DNAJA2 DNAJA4 DNAJB11 DNAJB6 DNMT3A DSG1 DSG2 DSN1 DSP DYNC1I2 EED EEF1A1 EEF1D EEF1G EEF2 EFTUD2 EIF4A1 EIF4A3 ELAVL1 EMD EMG1 EPB41L2 EPRS1 ERH ERLIN1 ERLIN2 ETFA FABP5 FAF2 FANCD2 FBL FBLL1 FDPS FIP1L1 FMR1 FOXC1 FUBP3 FXR1 G3BP2 GALK1 GAPDH GATAD2A GATAD2B GEMIN2 GFPT1 GGT7 GLE1 GNAI3 GNAS GPRASP2 GPX4 GTF2I GTF3C2 H1-2 H1-4 H2AC14 H2AZ2 H2BC13 H2BC21 H2BC26 H3C15 H4C1 HADHA HAT1 HCFC1 HDAC1 HDAC2 HEATR1 HK1 HKDC1 HLA-C HLTF HNRNPA0 HNRNPA1 HNRNPA2B1 HNRNPA3 HNRNPAB HNRNPC HNRNPD HNRNPDL HNRNPF HNRNPH1 HNRNPH2 HNRNPH3 HNRNPK HNRNPL HNRNPM HNRNPR HNRNPU HNRNPUL2 HOXA13 HOXB9 HOXC11 HOXD13 HP1BP3 HSP90AA1 HSP90AB1 HSPA1B HSPA5 HSPA6 HSPA8 HSPA9 HSPD1 IARS1 IDH2 IGF2BP1 IGF2BP2 IGF2BP3 IK ILF2 ILF3 IMMT INTS3 INTS5 IPO4 IPO7 IRS4 ISX JUP KARS1 KDM1A KHDRBS1 KPNA2 KPNB1 KRR1 KRT1 KRT18 KRT6B LARS1 LAS1L LBR LCN1 LDHB LEMD3 LIG3 LIMA1 LMNA LMNB1 LMNB2 LONP1 LRPPRC LTF LYZ MAGED1 MAGED2 MARS1 MATR3 MBD3 MCCC1 MCM2 MCM3 MCM4 MCM6 MCM7 MDC1 MEN1 MKI67 MOV10 MRE11 MSH2 MTA1 MTA2 MTHFD1 MTREX MUC5AC MYBBP1A MYEF2 MYH10 MYH9 MYL6 NBN NCAPH2 NCBP1 NDUFAF7 NDUFS2 NKRF NKX2-4 NLRC5 NME1 NME2 NME3 NOC2L NOL11 NOL6 NONO NOP2 NOP56 NOP58 NOVA2 NPEPPS NPM1 NSF NSMCE4A NSUN4 NSUN5 NUMA1 NUP107 NUP133 NUP153 NUP160 NUP205 NUP62 NUP88 NUP93 NUP98 NXF1 OXA1L P3H1 PA2G4 PARP1 PBX2 PC PCBP2 PCNA PDCD11 PDHA1 PDHB PDS5A PDS5B PELP1 PES1 PFAS PFKL PFKM PFKP PGM3 PGRMC1 PHB2 PHF6 PHGDH PKM PKP1 PML PNKP PNO1 POLR1A POLR1B POLR1C POLR1E POLR2B POLR2E POLR2H PPM1A PPM1F PPP1CA PPP1CB PPP1CC PPP2R1A PPP6R3 PRDX1 PRDX4 PRH1 PRKDC PRPF19 PRPF31 PRPF8 PRR4 PRSS3 PSMC1 PSMC2 PSMC3 PSMC4 PSMC5 PSMC6 PSMD10 PSMD12 PSMD2 PSMD3 PSMD8 PTPN1 PWP2 RAB6A RACK1 RAD21 RAD50 RAE1 RALY RAN RANBP17 RANBP2 RARS1 RB1 RB1CC1 RBBP4 RBBP7 RBFOX1 RBM14 RBM15 RBM39 RBM4 RBMX RCC1 RCL1 RCOR1 RFC2 RFC3 RFC4 RFC5 RHOT2 RIF1 RING1 RMI1 RMI2 RNF2 RNH1 RPA1 RPL10A RPL11 RPL13 RPL13A RPL14 RPL17 RPL18 RPL21 RPL22 RPL23 RPL24 RPL26 RPL27A RPL28 RPL29 RPL3 RPL31 RPL35 RPL35A RPL4 RPL6 RPL7 RPL7A RPL9 RPLP0 RPLP2 RPN1 RPN2 RPS10 RPS11 RPS13 RPS14 RPS15A RPS16 RPS17 RPS18 RPS19 RPS2 RPS20 RPS23 RPS25 RPS27 RPS27L RPS29 RPS3 RPS3A RPS4X RPS5 RPS6 RPS6KA4 RPS7 RPS9 RPSA RRAGA RRAS2 RRP12 RRP1B RSL1D1 RTCB RTRAF RUVBL1 RUVBL2 S100A8 S100A9 SAAL1 SAMD1 SAP18 SATB1 SATB2 SCML2 SEC61A1 SEMG1 SF1 SF3A2 SF3A3 SF3B1 SF3B2 SF3B3 SF3B4 SF3B6 SFN SFPQ SFXN1 SHROOM3 SIN3A SLC16A1 SLC1A5 SLC25A1 SLC25A10 SLC25A11 SLC25A13 SLC25A3 SLC25A4 SLC25A5 SLC25A6 SLC3A2 SLC7A5 SLIRP SMARCA1 SMARCA4 SMARCA5 SMARCC1 SMARCD2 SMARCE1 SMC1A SMC2 SMC3 SMC4 SNRNP200 SNRPA1 SNRPB2 SNRPD1 SNRPD2 SNRPD3 SNRPE SNRPN SNU13 SNW1 SP3 SPTLC1 SRM SRPRB SRSF3 SSR1 STAG2 STAU1 STOML2 STRBP STUB1 SUPT16H SUZ12 SYNCRIP TAF15 TAF5 TAF6 TARDBP TASOR TBL3 TCP1 TECR TFAM THOC1 THOC2 THOC3 THOC5 TIMM50 TMEM201 TMEM70 TMPO TNPO1 TOMM22 TOP1 TOP2A TP53 TP53BP1 TP73 TPP1 TRIM28 TRIM4 TSLIG3A TTN TUBA1B TUBB TUBB2A TUBB2B TUBB4A TUBB4B TUBB6 TUFM TXN U2SURP UBA52 USP9X UTP14A UTP6 VARS1 VAT1 VDAC2 VIM VSIG8 WAPL WDR3 WDR36 WDR43 WIZ WTAP XPO1 XPOT XRCC1 XRCC5 XRCC6 XRN2 YARS1 YBX1 YBX3 YLPM1 YTHDC2 YTHDF2 YWHAQ YWHAZ ZC3H11A ZC3H18 ZFR ZMYND8 ZNF281 ZNF326 ZNF346 ZNF362 ZNF384 ZNF687
Column: mmc4.xlsx-TOP3A-Chromatin-Prey; mmc4.xlsx-TOP3A-Chromatin-PreyGene; mmc5.xlsx-TOP3A-Chromatin-prey; mmc5.xlsx-TOP3A-Chromatin-preyGene; mmc7.xlsx-TOP3A-Chromatin-Prey; and 3 more

Paper: PMC12603752 (part 1 of 8)
